Paper: PMC7333331
Source: Rummagene, which extracts columns of genes from supplementary tables. Genes are given as human symbols even where the study used another organism, and not in the table's order.

Column: 12967_2020_2436_MOESM1_ESM.xlsx-Heatmap_ordered_GeneList-ensembl_gene_id
Caption: The RNA was isolated using the Roche “High pure RNA paraffin kit” (cat. No. 327028900**1**)  Additional file 1. NanoString gene panel
Genes (738): IL17A, VIM, PMS2, CCR6, PTGES, SSH3, GAS7, KIF2C, RAD51AP1, FCRL3, MLPH, VPREB3, IL5, ETS1, IL23R, BAG1, PDGFRA, TFRC, LRP4, SERPINE1, CSF3R, SEC14L1, SERPINA9, CSF3, IL2RG, CLEC4C, SDC1, BMF, FOXA1, PTGES2, GBP5, POLE, ANXA1, CCND2, CARD11, CD8A, PTGER4, MS4A1, TBP, RAET1E, LAPTM5, IL17B, KRT19, FSCN2, TLR3, CD79A, DBF4, IL22, TP53, LY9, CD3G, GIMAP5, EREG, FCGR3A, MMP11, PTX3, CASP1, VPS33B, NF1, ERAP1, CD70, BLMH, ENTPD1, TCL1A, CACNA1C, TRIM69, IRF7, CDC20, HMMR, IGF1R, CD2, TNFRSF13C, CXCL13, IGFBP3, CD226, CDK4, CD8B, MSH6, LCP1, MELK, IL7R, PDGFRB, KLRB1, PCOLCE, BCL2, FOXP3, PGR, CD86, PILRA, BBC3, TRO, MARCKS, IL33R, NIBAN1, ANPEP, GPR171, ACKR3, NDC80, KIF1A, PTGER3, MAPRE2, TLE3, FCN1, CR1, WNT5A, CASP3, CD7, HS3ST3B1, MMP2, TNFRSF10C, NREP, RASGRP4, CASP8, CHI3L1, GLI1, PIP4P1, TLR2, NID2, CEACAM8, MFAP2, MMP9, ACOT9, LGALS1, TNFRSF4, TNFRSF17, C5AR1, JUN, HMGB1, NOD1, TRMT6, SP2, PTEN, MLANA, NRG1, CXCR3, SH3BP5, CREBBP, IL21, BGN, KRT17, ZEB2, HSP90AA1, EGFL7, POGLUT2, STAT4, CENPF, CD274, IL17RB, NETO2, MYO5C, LDHB, IRF8, MARCKSL1, CCR7, PDZK1IP1, TYMS, CCND1, CSF2RB, GUSB, CD19, CR2, PRAME, EOMES, ZCCHC14, CD4, PLEKHO1, TAGLN, IL6R, CD24, TNFRSF9, TGFA, SOX8, BLK, CD207, ITGA6, MAFB, HIF1A, NFKB2, TSC1, HCK, MMP7, PKIA, STT3A, NKG7, CD68, CD209, HBEGF, CXCL12, TPST1, RALGPS2, CD3D, CENPK, SMARCD1, KRT14, CD69, TRAT1, TIMD4, ANGPT1, TAPBP, CD28, TDO2, NUAK1, EVI2A, IL18, RASL10A, LCN2, NIBAN3, ACTR3B, ITGB3, ENTREP3, CXCR4, LTF, TOX, CEP55, PMAIP1, EFNB2, RORC, DENND3, PIGF, ANGPTL4, LGALS3, IL27, CD3E, S100B, CD83, SMARCA4, PRF1, DLC1, RIN1, VCAN, TMEM176A, FOXO3, IL16, ISG15, CISH, GLS, ICAM1, JAK1, S100A8, LAMB1, HSPA6, CLEC12A, NNMT, HAS3, CMTM2, NFAM1, UBE2L6, CCN2, ERBB2, CDH2, KLRC1, NCAM1, DHFR, STAB1, DTX4, IL12RB2, CTNNB1, CLEC10A, NDRG2, CDX2, CD163L1, CSF1, UBE2T, COL4A2, TP63, TLR4, LAMA4, CD44, FUT8, PRKCH, NOD2, FLT1, CPNE5, UBN1, SNAP91, FGFR3, UCHL1, BANK1, KDR, CCNB1, IRF4, HGF, KCNJ2, FOS, SIRPA, FCER2, CD96, ERBB3, CCR5, NOTCH2, PDCD1LG2, C1orf162, FAP, PROK2, ICOS, SALL2, GNLY, CD1A, CSDC2, SPOCD1, MIA, SPATS2, FGFR4, ECT2, STMN1, APOBEC3G, GPR174, STAT3, LGALS9, MAP2K2, GRB2, PDPN, BTLA, ERAP2, HDAC9, GSK3B, SLC39A6, KLRG1, OSBPL10, BLVRA, PNOC, CD37, CD36, CCL19, NLRP3, THBS1, IL4, IL2RB, FRAT2, COL8A1, ITGAX, ESM1, OLR1, CCL21, CDC42SE2, CD14, LRRC32, EFS, CXCL3, SLAMF8, GZMB, FUT4, TLR9, STAT6, INPP4B, ETV6, STAT1, CXCL11, ANGPT2, FAS, ORC6, PVRIG, TSC2, ITPKB, CD72, SDHA, CDC6, LMCD1, NLRP1, CXCL1, CD47, PTPRCAP, PTPN7, TAP2, HPSE, MAPRE1, MYBL2, MDM2, APLN, FUT2, CDK6, KLRF1, TMED2, SLC31A2, CDKN2B, BAX, MUC1, IRF1, VEGFA, ZAP70, EGLN1, CD160, PSMB8, ERBB4, TREM1, C2CD2L, CDH5, VEGFC, CD79B, IL6, XBP1, MGLL, ZEB1, MKI67, TCF3, PTAFR, BCL6, IRAG2, TCF7L1, PRKCQ, SPI1, BCL3, CD244, CXCL10, CCL20, PHC2, CDH1, SELE, IRS1, FCRL1, CD6, TNFAIP3, CD1C, BCL2A1, GPR18, CDKN1A, GATA3, SAMSN1, BRIP1, MAGEA3, ARG1, GINS1, TIGIT, RRM2, MYL9, CYBB, PDLIM4, FBXO5, IKZF2, RNF144B, BTK, SYK, ARHGAP15, LCK, BID, PHGDH, PYHIN1, MMP14, ADAP2, ULBP2, FCER1G, P2RX5, PRAM1, FAM20C, PTGER2, ITGA4, MAPK8, DPP4, CCNE1, FPR3, GBP1, EP300, FERMT1, PTPN1, SAMD3, BCL2L1, FGFR1, FCGR1A, IL3, TNFSF11, HK3, RNF149, SLC7A7, KLHL14, CD22, CD1D, TNFRSF10A, ABTB1, LMO2, AMPD1, FGFBP2, E2F7, FN1, DDB1, IFNG, AIM2, COL4A6, HAVCR2, CD27, BAD, NELL1, COL4A1, PALLD, CCL8, IFIT1, BRAF, IDO1, STAP1, STEAP1, MYC, MS4A7, CCR4, C1orf116, IL17F, BAK1, DKK3, CEACAM1, IL7, GZMA, EPCAM, NFKB1, MYO1B, GZMK, ESR1, NCF2, CX3CL1, BCL2L11, LIF, CXCR5, TYMP, KATNBL1, TNFRSF1B, NOTCH1, EAF2, IL31, VNN2, FCGR2A, CDC42, SCGB2A2, CD302, CD163, CIITA, TREM2, CLC, EXO1, FCRL2, KRT5, TGFB1, TNFAIP6, PLA2G5, ITGB7, CSF2, AGFG2, NAT1, FLVCR2, CCL22, VTCN1, MXRA8, CD33, PLA2G7, TNFSF9, KLRC2, TRAF1, SLAMF7, IRF3, CD40, CD247, KIT, SCG3, TIFA, LRP1, FOXC1, CD80, TOP1, CALR, CD248, CCL2, IL9, IRS2, HSPA13, UBE2C, TLR5, AKT2, KRAS, KLRD1, THBD, CSF1R, IFIT2, CD34, PIK3CA, SELP, HEY1, ADAM10, IL1B, KLRK1, S100A9, CDKN2A, CD276, PTGS2, EXOSC9, BST1, VCAM1, EZH2, MYBL1, GZMH, ITGAM, BTN3A3, ANLN, MSH2, CCR3, PHLPP1, TGFBR1, IL12RB1, ITGB1, IL10, FPR1, BIRC3, LY75, DDR2, CEBPB, NOS2, CD48, GAS6, FASLG, DENND2D, NUF2, RUNX1, ITGAL, SLC15A3, MLH1, PLAAT4, EGLN3, COPS3, PMEPA1, STK11, ZNF101, TOP2A, TNFSF4, AREG, RASAL3, IKZF3, BEX1, SLC37A1, S100A1, ITK, BIRC5, GPR160, IKZF4, KLRC3, ZC2HC1A, AKT1, MSR1, ADAMDEC1, IL12A, SRPX2, CXXC5, SEMA4A, DTL, SIGLEC1, PTGS1, CHST12, PHLPP2, PI3, PDE4A, PTGES3, STEAP3, IL13, PSMB9, ZNF367, DLL3, MAGEA4, MAP2K1, PTTG1, FGFR2, FSCN1, FCRLA, CD40LG, IRF9, ZBP1, DPEP2, KMO, TAP1, NEK6, ULBP3, TNFRSF11A, FYN, GGH, HLA-DOB, PMEL, NCR3LG1, HEYL, CTLA4, DLL4, RHOBTB3, CYP1B1, IL21R, TP73, CCRL2, PECAM1, CCL28, CTAG1B, GRB7, CDH3, ITGA2B, BST2, MRC1, CX3CR1, IL4R, TBX21, F2R, FGF1, HAS1, MAP4K1, CYTIP, IL2, EGFR, FOXO1, TMEM45B, IL2RA, COL5A1, WIPF1, MTOR, SFRP1, JAK2, GLCCI1, MVP, IFI30, TNFRSF18, MCAM, NLRC3, CALD1, POU2AF1, HHLA2, LONP1, JAG1, APOBEC3F, FGF2, GALNT13, ENPP3, FOSL2, MME, SLA, MET, HAS2, ALS2CL, CXCL9, BLNK, LAG3, FCRL5, HIP1, IL34, TIMP1, MPEG1, CALHM6, TTF1, CLU, PTGDR, PPARG

Column: 12967_2020_2436_MOESM1_ESM.xlsx-Heatmap_ordered_GeneList-hgnc_symbol
Caption: The RNA was isolated using the Roche “High pure RNA paraffin kit” (cat. No. 327028900**1**)  Additional file 1. NanoString gene panel
Genes (774): CD7, CD163L1, ENTPD1, GINS1, MDM2, TCF7L1, IL17A, FOXA1, STAB1, THBD, IL23R, CALHM6, ULBP2, CD22, MIA, NRG1, NCR3, STAT4, ITPKB, CCL28, KLRC3, CCND2, DBF4, GIMAP5, RNF144B, SERPINE1, JAK1, PTGES3, NOD1, RALGPS2, PTTG1, IRS1, ANPEP, TOP2A, CCR6, UBE2L6, CD3D, IL1B, CDK4, CCR4, EXO1, LDHB, TNFAIP6, HLA-DOB, SP2, HGF, IL7R, NUAK1, ACOT9, LAMB1, TLR4, OLR1, CEACAM1, MMP9, CD274, NID2, CTAG1B, CDH2, C1orf162, PKIA, CSF3, BID, ITGA4, LAIR1, LCN2, MAPT, CD3E, STEAP3, PDGFRB, SCGB2A2, RNF149, PRKCQ, MYL9, FCER1G, FPR3, BTK, IFI27, NIBAN3, CCL22, LTF, TIGIT, TFRC, PDCD1, POGLUT2, NNMT, MLH1, ZNF101, GBP1, BLK, MTOR, TAP1, MAPK8, CCND1, CD24, CD276, EAF2, PDZK1IP1, TYMS, MYO5C, LMO2, CDC6, FASLG, CLEC4C, DENND2D, MICB, KATNBL1, IL12RB1, MYBL1, MSH6, TAPBP, COL4A1, TP73, CDH1, KIR3DL1, IL31, CDH3, ADAM9, IL9, FBXO5, CR1, GAS6, GALNT13, MMP2, EOMES, SNAP91, TLE3, BAK1, NCF2, PSMB8, SLA, FCRL3, CCL5, UBN1, BAX, VCAM1, TSC2, GAS7, PIGF, PGR, IL6, CD302, MYC, BST1, SEMA4A, GPR160, SDC1, CHST12, CR2, LILRB3, GNLY, PTGS2, BBC3, TNFRSF9, SPOCD1, WIPF1, GUSB, VTCN1, KLRB1, CDH5, LIF, TNFRSF13C, VNN2, MPEG1, CENPK, STAT1, NIBAN1, FYN, KLRG1, CD40, SLC15A3, MS4A7, CENPF, EXOSC9, DLL4, BAD, IL21R, PTEN, BCL2L1, ARG1, FN1, TNFRSF18, HMGB1, CD8B, PMAIP1, CD244, PTGES, BMF, LRP1, TRAF1, DTL, LRRC32, CXCL13, IRF1, FGFR2, ERBB3, ITGAL, MKI67, GPR171, GBP5, SELP, PLA2G7, CEBPB, CDKN1A, NLRP1, NCAM1, CD96, IL22, TTF1, MVP, OSBPL10, PMEL, KMO, CD47, CALD1, FCGR2A, GRB2, FCRL1, PTPN1, CLC, NAT1, MUC1, DTX4, CD6, TREM2, HHLA2, CXXC5, KLRC1, VPS33B, KCNJ2, SLC39A6, SFRP1, KIR2DL4, TPST1, TGFA, IKZF4, CCL4, AMPD1, FAS, ITGAX, S100B, ADAP2, PTGER4, PTPRCAP, CCL8, SOX8, TBX21, PLA2G5, CD48, CXCL1, TMEM45B, NOTCH1, TIMD4, ZEB2, CSF1R, CD37, RORC, TSC1, EGFR, TYMP, MET, PNOC, KLRF1, PIP4P1, BCL2, FRAT2, XBP1, BLVRA, NEK6, SCG3, IL18, VEGFC, VIM, TMEM176A, ANGPTL4, CXCR4, GLI1, COPS3, APOBEC3G, KIR2DL3, NOD2, HBEGF, PLAAT4, CD33, BIRC5, MSH2, GZMH, EFNB2, FERMT1, AIM2, TDO2, TLR3, LCP1, ITGA2B, MSR1, SMARCD1, EREG, TOX, ZNF367, SH3BP5, IRS2, EGFL7, BCL3, CYTIP, IL2RA, HIF1A, FCRL5, BTN3A3, FPR1, TLR9, STT3A, PYHIN1, PTGES2, FGF1, CDKN2B, IKZF3, ITK, PRAM1, PHLPP2, FCER2, TIMP1, PDPN, DKK3, HDAC9, MAP2K2, S100A1, IL16, CDC20, AGFG2, TREM1, NF1, CD160, RASL10A, SEC14L1, TAP2, COL5A1, ERAP2, CSF2, GZMB, MGLL, CD163, NREP, PRF1, MAPRE2, IL17B, PPARG, STEAP1, CD1D, VPREB3, UCHL1, CD68, CD3G, STMN1, SAMD3, ORC6, POLE, LTA, PSMB9, E2F7, CD27, ARHGAP15, IRF4, KLHL14, PDE4A, LILRB2, KRT14, TGFB1, CD248, PTPN7, EPCAM, AREG, FUT4, C2CD2L, JUN, CSF1, BRIP1, CSDC2, STAP1, CREBBP, PDLIM4, IGF1R, IL4R, PTGER3, RASGRP4, CD1A, ICAM1, CPNE5, SAMSN1, EGLN1, ANGPT2, SIGLEC1, IFI30, CDC42SE2, TNFRSF10C, TRAT1, TP63, ANLN, TNFAIP3, FOXO3, NFAM1, CD2, P2RX5, FOXO1, CCL2, THBS1, CCL21, PCOLCE, CD247, IL17F, PALLD, TGFBR1, ZBP1, CD44, GGH, BLMH, FOSL2, LILRA2, ISG15, FCGR3A, PILRA, PTX3, LONP1, AKT3, LGALS3, SLC31A2, HSPA13, IL17RB, RRM2, CD79A, PVRIG, HSPA6, TLR5, FCRL2, FCRLA, ERAP1, HS3ST3B1, WNT5A, S100A8, DHFR, ECT2, IL27, BIRC3, CD209, GLCCI1, VEGFA, CD28, SDHA, CXCL3, MLANA, IL12RB2, PECAM1, MAP4K1, CCR5, EZH2, CSF3R, PRAME, DENND3, DPP4, TNFRSF4, FCGR1A, VCAN, MAGEA3, GPR18, COL4A2, JAK2, PIK3CA, ZCCHC14, ETS1, PMEPA1, PTGS1, KRAS, CIITA, KIR2DS2, GATA3, LAMA4, SLC37A1, ZAP70, NKG7, ADAMDEC1, CXCL12, TNF, DDB1, HLA-C, MARCKS, FGFR1, ENTREP3, CCL18, SPI1, NCR3LG1, IDO1, CTLA4, IL6R, TIFA, SIRPA, CD34, KDR, MLPH, CD69, CASP8, IFIT2, FGF2, KLRD1, IL2, HAS2, LY75, KLRC2, ESM1, CD72, HAS1, BEX1, FGFR3, SELE, PHLPP1, HIP1, NLRC3, HPSE, ENPP3, CDC42, CD80, ACKR3, FSCN2, TRO, FOS, IL5, BTLA, ANGPT1, FGFR4, ERBB4, ITGAM, NDC80, MMP11, GZMK, CYP1B1, HCK, KLRK1, INPP4B, STK11, CLU, CACNA1C, HMMR, UBD, CARD11, FAM20C, PRSS1, HSP90AA1, HAS3, EP300, LMCD1, POU2AF1, KRT5, IL7, DLL3, RAET1E, CD86, IRF3, FCN1, TNFRSF11A, STAT6, UBE2C, IL12A, MAP2K1, IL21, IL2RB, BCL2A1, CXCL9, HEYL, HK3, CALR, MYO1B, BLNK, C5AR1, IFIT1, GZMA, CD226, CLEC12A, PRKCH, IL34, TNFRSF14, MME, CD1C, TNFSF9, CISH, STAT3, IL33R, ABTB1, BRAF, NFKB1, CMTM2, PROK2, RAD51AP1, MMP14, TUBB, BANK1, KIF2C, GPR174, FLVCR2, ALS2CL, DLC1, LCK, IRAG2, LY9, ZEB1, SYK, CDX2, TBP, NBL1, ADAM10, HAVCR2, CEACAM8, CD79B, MARCKSL1, TNFSF11, TAGLN, SRPX2, CEP55, FLT1, EVI2A, MFAP2, NETO2, IGFBP3, ANXA1, RASAL3, DPEP2, KIT, TNFRSF1B, ITGB1, FUT2, BST2, CX3CR1, IRF9, EGLN3, TRIM69, CCN2, BAG1, ICOS, NCR1, UBE2T, FGFBP2, SERPINA9, CD19, IRF7, JAG1, ETV6, IL3, CCL19, SLAMF7, TMED2, DDR2, PI3, MRC1, CXCL11, NUF2, EFS, ATP6V1G2, MAGEA4, PMS2, MAFB, CCRL2, LGALS1, KIR2DL1, MS4A1, GRB7, HEY1, KIF1A, NFKB2, CCL20, CCNB1, PTGDR, APOBEC3F, COL4A6, TNFRSF10A, CASP3, CCR3, MYBL2, TLR2, GSK3B, MMP7, FOXC1, LGALS9, CASP1, SPATS2, CTNNB1, ZC2HC1A, FAP, ULBP3, MXRA8, PATL2, SLC7A7, IFNG, CD40LG, AKT2, C1orf116, NELL1, KRT20, KRT19, ITGA6, TNFRSF17, TNFSF4, ESR1, LAG3, AKT1, TOP1, CD4, MELK, CDK6, LRP4, PHC2, CD70, CXCL10, KRT17, GABBR1, ERBB2, PHGDH, CCR7, ITGB3, PTAFR, NOTCH2, CLEC10A, TCL1A, SMARCA4, PDCD1LG2, NOS2, CX3CL1, IL4, CXCR3, FOXP3, BCL6, S100A9, TRMT6, MCAM, NDRG2, ACTR3B, IL10, HLA-DQA1, CD36, RHOBTB3, MAPRE1, IL2RG, SALL2, LST1, BGN, GLS, CD207, PDGFRA, RIN1, RUNX1, CYBB, CCNE1, COL8A1, BCL2L11, CXCR5, FUT8, NLRP3, FSCN1, CD8A, TCF3, IKZF2, CD14, CDKN2A, CD83, F2R, PLEKHO1, APLN, CSF2RB, SSH3, ITGB7, CCL3, CHI3L1, IL13, PTGER2, SLAMF8, IRF8, LAPTM5, TP53, MICA
